Paper: PMC11362462
Source: Rummagene, which extracts columns of genes from supplementary tables. Genes are given as human symbols even where the study used another organism, and not in the table's order.

Column: 41420_2024_Article_2123.nxml-Table_3-Protein
Genes (119): ADD3 UTRN OCLN EPB41 ARHGAP21 SEPTIN9 SEC24B NUMBL IFIT5 UBE2J1 TMPO JPH1 MACF1 SLC38A1 SLC3A2 ACBD3 VRK2 ERBIN ALDH3A2 GAB1 EFR3B EPB41L2 LRRC8C SNAP23 RICTOR AHNAK NECTIN2 LSR SH3D19 ZFYVE9 SCRIB NDRG1 OSBPL8 STAMBP ZFYVE16 NDC1 WWOX CCDC88A DHRS13 ARHGAP39 GAPVD1 AKAP12 LRBA ANKS1A MYO6 SLC6A15 IGF2R PPFIBP1 MACO1 EFR3A PAK4 LBR PSD3 PTPN13 FERMT2 YKT6 TACC1 ZC3HAV1 ABR LRRC8D FCHO2 WDR45B PLEKHA5 UBIAD1 RAPGEF6 AFDN SPTAN1 RAI14 WIPI2 ABCC5 ATP2B1 ADD2 GPRIN1 PHACTR4 PREB CLCC1 STEAP3 ZDHHC5 ESYT1 LSG1 NUMB DSC2 IRS2 SRPRA USP6NL LRRC8B LRRC7 CIP2A VANGL1 SLC26A6 GOLGB1 DLG1 RAB23 TOR1AIP1 CTNND1 TTK RUVBL1 EPB41L3 RASAL2 GJA1 DST EPS15 KIDINS220 SNX1 FASN VAPB CDKAL1 STIM1 ROR2 CLINT1 SLC39A10 PTPN1 DSG2 LLGL1 NSDHL FNDC3A PKN2 PEAK1 SUGT1
